Paper: PMC3766266 (part 65 of 105)
Gene lists read by software from the paper's tables and supplementary files (Rummagene). Names were converted to human gene symbols, whatever the organism studied; row order is not kept.

Column: 1476-4598-12-70-S6.xlsx-c2_all_v3_1_symbols_7ARACNE_FAe-Unnamed_171
Genes (622): ABAT, ABCB7, ACAD8, ACOT8, ACSL1, ACSL3, ACSM3, ACTN3, ADAMTS3, ADGRA3, ADGRG3, ADGRL2, ADGRL4, ADM, AFF3, AGPAT2, AHR, AIFM3, ALCAM, ALDH6A1, ALPK2, AMPD3, ANGPT1, ANGPT2, ANLN, ANPEP, AOAH, AP1G2, AP3S1, APBA3, ARHGAP1, ARHGEF12, ARID4A, ARL6IP1, ARRB1, ASPM, ATG12, ATG4D, ATG5, ATL1, ATP6V0C, AURKB, AXL, BACH1, BAIAP2, BAIAP3, BAX, BAZ1A, BAZ2A, BCL11A, BHLHE41, BICC1, BIK, BIRC3, BMAL2, BMPR1A, BORA, BPTF, C16orf90, C1orf116, C3, C9orf40, CA11, CAB39, CACNA1G, CAD, CALCR, CALM3, CALR, CAPN11, CAPZA2, CARD19, CCDC81, CCL5, CCNB1, CCNC, CD46, CD63, CD70, CDC123, CDC50A, CDC50B, CDCA2, CDCA3, CDHR4, CDKN2B, CDYL, CEBPA, CEBPE, CEBPG, CENPT, CEP170, CEP170B, CEP83, CETN2, CFD, CHAF1B, CHCHD1, CHGB, CHI3L2, CHMP7, CHN1, CHRDL1, CKS1B, CKS2, CLDN4, CLEC7A, CLIP3, CLK1, CLNS1A, CLPX, CLU, CNGB1, CNTN1, CNTNAP2, COL18A1, COL1A1, COL27A1, COL2A1, COL4A1, COL5A1, COPB1, COQ8A, CPEB4, CREBZF, CRHBP, CRTAC1, CSF2, CSPG4, CSTA, CTNNA3, CTSD, CUL7, CXCL3, CXCR1, CYFIP1, CYP11B1, CYP1A1, CYP51A1, DAD1, DCDC2, DCLK1, DCP2, DCXR, DDX21, DDX28, DEGS1, DEGS2, DENND4C, DHCR7, DKK1, DKK3, DLC1, DMD, DNAJB1, DNAJC10, DNAJC16, DNAJC6, DND1, DNER, DOCK7, DPM2, DPP10, DSEL, DSG2, DUSP6, ECT2, EDEM1, EDN2, EFCAB14, EFNB2, EGF, EHD4, EHHADH, EIF3C, EIF3G, EIF4G2, EMP1, ENAH, ENDOV, ENTPD1, ENTPD6, EPCIP, EPS15L1, ERAL1, ERBB2, ERCC3, ERCC5, ETV4, F10, F11R, FAM107B, FAM13A, FAM209A, FBLN5, FCGR2C, FCGR3A, FEM1B, FER, FGF18, FIGN, FIRRM, FKBP11, FLNA, FLOT1, FLVCR1, FOSL2, FOXB1, FOXD2, FPR1, FUNDC2, FZD9, GALC, GALK1, GALK2, GALNT3, GATA2, GATA3, GBA1, GCA, GET1, GHR, GIPC1, GIT2, GLCCI1, GLRB, GLT8D1, GLT8D2, GLTP, GLYR1, GMNN, GNA13, GNE, GNPDA1, GPALPP1, GPATCH8, GPM6B, GPR21, GPR65, GRB14, GRK6, GSN, GULP1, GUSB, H3C11, HAS2, HBB, HERPUD1, HEXIM1, HEY1, HLA-DPA1, HMBS, HMGCR, HMX3, HOMER2, HOXC9, HSD17B1, HSPA9, HSPD1, HSPE1, HTR1A, ICA1L, IFI27, IFIH1, IFITM1, IFNA6, IFNGR1, IFT25, IGFBP2, IL13RA2, IL27RA, IL2RG, IL6, IL7, IQCB1, IRAK1, IRF1, IRF6, IRS2, ISLR, ISOC2, ITGB3, ITPR3, IVL, JARID2, JPH3, JUP, KALRN, KANK2, KAT2A, KCNA4, KCNA6, KDM2A, KHDRBS1, KIAA0513, KIF14, KIF1B, KIF5B, KIFC1, KITLG, KLF5, KRTAP21-1, KXD1, LAMB2, LBR, LGALS2, LIN7A, LIPA, LIPE, LMAN1, LMNA, LMNB2, LPAR1, LPP, LRP5, LRRC41, LRRC8A, LSG1, LUC7L3, MAB21L1, MAFB, MAFF, MAFK, MAGOH, MALSU1, MANBAL, MAP1B, MAP3K5, MAPK12, MAPK8IP1, MASP1, MBOAT1, MCM4, MCOLN3, ME3, MEF2C, MEIG1, MFAP3, MGP, MLLT1, MMACHC, MMP1, MMP23B, MMUT, MOCS2, MRPL36, MRPL47, MRPS27, MRPS31, MRPS35, MS4A1, MTA3, MUC1, MXD3, MXRA7, MYLIP, MYNN, MYO6, MYPOP, N4BP2L1, NADSYN1, NBR1, NCAPD3, NDRG1, NDUFA8, NDUFB3, NDUFS5, NEDD4L, NEFL, NEUROD1, NFATC1, NFATC2, NFATC3, NFIL3, NINJ1, NKX2-1, NKX2-5, NNMT, NOC3L, NOL11, NOL4L, NOMO1, NONO, NOP56, NPAS2, NR0B1, NRBP2, NSD1, NSUN2, NT5E, NTSR1, NUP42, NUP43, NUP54, NUPR1, OGN, OPRD1, OR14K1, OR56B4, OR8A1, ORAI1, OSBP, OSBPL8, OSER1, P4HA1, PAFAH2, PAPOLA, PARP4, PASK, PCDHGC3, PCK1, PDCD6, PDE4A, PDGFA, PELI3, PEX7, PF4, PFKP, PFN1, PGAP6, PHF20L1, PHYH, PIK3R5, PIM1, PLA2G4C, PLBD1, PLCB1, PLCB4, PLEKHG2, PLP2, POLE2, POLR1D, POLR3GL, POMP, PPIF, PPM1F, PRELID3B, PRICKLE3, PRICKLE4, PRIM1, PRKAR2A, PRKD2, PRMT1, PRMT5, PROM1, PRPS1, PRSS8, PSD3, PSG9, PSMB5, PSMD6, PTGES, PTP4A3, PTPN1, PTTG1IP, PUS7L, PYROXD2, PZP, QDPR, RAB11FIP1, RAB36, RAB3C, RAB5B, RAC2, RACGAP1, RAP1GAP2, RBFOX1, RBM28, RBP1, RELL1, REST, RFC4, RGPD5, RGS2, RHBDF1, RHPN2, RIBC1, RLIG1, RNASEH2A, RNF103, RNF138, RNF152, ROCK1, RP2, RPL24, RPL31, RPS27A, RPS3, RPS6KA2, RPS6KL1, RSAD2, RTN1, RUVBL1, RWDD4, S100A10, SAR1A, SCARB1, SCHIP1, SCIN, SCN1B, SF1, SGCB, SH3BP5, SH3GL3, SH3GLB2, SHANK2, SHOX2, SIRT5, SKA3, SLAMF1, SLC12A1, SLC12A2, SLC12A7, SLC16A2, SLC16A6, SLC20A1, SLC25A13, SLC29A2, SLC2A3, SLC30A3, SLC31A1, SLC35F6, SLC38A1, SLC39A6, SLC41A1, SLC48A1, SLC5A5, SLC7A1, SLC7A5, SMC1A, SMC2, SMOX, SMPDL3B, SNAI2, SNX24, SPAG7, SPATA24, SPON1, SPP2, SRP19, SRPX, SRSF8, SRSF9, SSPN, SSR3, SSTR3, ST8SIA1, SYNGR4, SYNPO2, SYTL1, TACR1, TAP1, TAT, TBC1D2, TBX21, TDRKH, TFB2M, TGFBR1, THPO, THTPA, TIAM1, TIMCC, TIMM17A, TIMM23B, TIMM8A, TLR4, TLX1, TMEM26, TMT1B, TNFRSF10B, TNFRSF19, TNFSF10, TNRC6A, TOLLIP, TRA2A, TRAP1, TRIM9, TRIML2, TRIT1, TRMT1, TSPAN17, TSPYL1, TTF1, TUBA1A, TUBB2B, TYMP, UACA, UBA2, UBA5, UBA52, UBE2D2, UBE3A, UNG, UQCRQ, USP2, USPL1, VAMP4, VEGFC, VIRMA, VPREB3, WASHC3, WRAP53, WWTR1, XPO1, YBX3, YRDC, ZBTB32, ZBTB7B, ZDHHC7, ZFP36L2, ZMIZ2, ZNF263, ZNF287, ZNF467, ZNF584, ZNF600, ZNF662, ZNF7, ZNF792, ZNHIT2, ZW10, ZYG11B

Column: 1476-4598-12-70-S6.xlsx-c2_all_v3_1_symbols_7ARACNE_FAe-Unnamed_172
Genes (619): ABCB9, ABCD1, ABCE1, ABCG1, ABHD14A, ACADVL, ACER1, ACP3, ACSL1, ACTA2, ACTR1A, ADAM12, ADAM20, ADCY4, ADCY6, ADD3, ADGRG6, ADSS2, AGAP3, AGFG1, AGPAT1, AKAP1, AKAP13, AKTIP, AMIGO2, ANGEL2, ANGPT1, ANKZF1, ANXA5, AP3B1, AP4B1, APEX1, APOBEC3B, APOD, APOE, AQP4, ARAP3, ARHGDIA, ARID4B, ARL10, ARMCX3, ARPC1B, ARPC5L, ASB9, ASCL2, ASPSCR1, ATG7, ATP13A3, ATP1A1, ATP1B4, ATP6V1B1, AURKA, AZI2, B2M, BAX, BAZ2B, BBS4, BCL2, BCL6, BEX3, BGN, BHLHE40, BNC1, BRD3, C1R, C1orf74, C3AR1, CA12, CACNA1I, CACNA2D1, CACUL1, CAPZA1, CAV1, CAVIN1, CCL18, CCL4, CCN2, CCNA2, CCNB1IP1, CCNG1, CCNJL, CCT6A, CCZ1B, CD40, CD74, CD99, CDC6, CDC7, CDH8, CDK1, CDKN2A, CDKN2D, CDS2, CELF1, CENPN, CEP68, CFH, CHAC1, CHD8, CHD9, CHEK1, CHRNB1, CIDEA, CKAP2, CLCF1, CLDN1, COL24A1, COL4A1, COL5A2, COPS7A, COPZ2, COX6B2, CPM, CREBBP, CRHBP, CTSO, CWH43, CXCL2, CXCR4, CYB5A, CYP1B1, CYP2A6, CYP2B6, CYP8B1, CYTIP, DCLRE1B, DDX1, DDX18, DEPTOR, DHX36, DKC1, DMD, DNAJC9, DOK7, DPAGT1, DPYSL4, DRD5, DSE, DSG2, DYNC1LI2, DYNC2I1, E2F8, EBI3, ECE1, ECI2, ECT2, EDRF1, EEF1A2, EGFLAM, EIF1AX, EIF3H, EIF4A1, EIF4EBP2, ELK1, ELOVL5, EML4, ENDOD1, EPB42, EPHA1, EPHA4, EPS8L1, ERCC5, ERG28, ERGIC1, ERI1, ERO1A, ERP44, EXD3, EYA2, FAH, FAM110C, FBN1, FCGR2A, FCGR3B, FGF12, FGG, FIGNL1, FLAD1, FLRT1, FOXA3, FOXI1, FOXM1, FRMD6, FXR1, FZD7, GAB2, GALNT2, GATM, GBA1, GBP1, GCK, GCOM1, GDF3, GDI2, GIGYF2, GJB3, GNA12, GOT2, GPR173, GPR39, GPR75, GPRIN3, GPX4, GRB2, GRHL1, GRIP2, GRN, GSDME, GTF2E2, GTF2F2, GTSE1, GXYLT2, GYPC, H2AC8, H3C8, H4C5, HAUS2, HAUS6, HECW1, HES1, HIF1A, HIGD1A, HIGD1B, HILPDA, HK2, HLA-A, HLA-C, HLA-DPB1, HLA-DQA2, HMGCS1, HNRNPD, HOXD1, HPS1, HSD11B2, HSD17B3, HSPA13, HSPA2, HSPA4, HSPH1, HTR1B, ICAM4, IFITM1, IFNA7, IFT88, IGDCC4, IGF2R, IGFBP4, IGFBP6, IKBKE, IL17RA, IL2, IL9, IMPDH2, INAVA, INPP5J, IQGAP1, IRF6, ITGB1, ITM2A, ITM2C, ITSN1, JARID2, KANK3, KCNJ3, KCNS3, KCTD15, KDM4A, KHK, KIF20A, KLF1, KLF3, KYAT1, KYAT3, KYNU, LACTB, LAMTOR3, LAPTM5, LARGE2, LDHAL6A, LGALS3BP, LGALS8, LHPP, LIG1, LIMCH1, LIMK1, LRP11, LRRC32, LSM4, LSS, LTBP3, LUM, LYPD6, LYRM2, M6PR, MACROD1, MAP1LC3A, MAP3K5, MAPK8IP3, MAPRE2, MAST3, MAST4, MATK, MCTS1, MDFIC, MDM4, MECOM, MEF2D, MEST, MFAP3L, MFAP4, MFN2, MGLL, MGST3, MKNK2, MLLT11, MLLT6, MLPH, MMP14, MMP7, MORF4L2, MRPL46, MSH6, MSL3, MTM1, MTUS1, MUC1, MX1, MYC, MYCN, MYDGF, MYEF2, MYL3, MYO15B, MYO1A, NADK, NCDN, NCK1, NCK2, NDEL1, NDUFAB1, NDUFB9, NDUFC1, NDUFS3, NDUFS4, NEBL, NECAB3, NEFL, NEIL3, NENF, NEO1, NETO2, NFIX, NHERF1, NIN, NMD3, NR1I3, NR3C1, NR4A3, NRP1, NSD3, NTN4, NUBP1, NUCB2, NUF2, NUP153, OLA1, OPRD1, OR2W3, OR4K15, OR51L1, P2RX3, P4HA2, PABPC1, PACSIN2, PAFAH1B3, PAH, PAICS, PALLD, PAM, PAPSS1, PAPSS2, PAX9, PCCA, PCDHA10, PCK2, PCNA, PCOLCE2, PDE1C, PDE3A, PDGFC, PDPK1, PELI2, PFAS, PGAM1, PHKA2, PHKG1, PIGB, PIK3R1, PIK3R3, PIM1, PKP3, PLIN2, PLOD2, PLPP1, PLPP3, PLXNA2, PLXNB1, PM20D1, PNKD, PNMT, POGZ, POLG, POLRMT, PRKCH, PROZ, PRSS23, PSMA2, PSMB6, PTPN11, PTX3, PWP1, PXN, PYCR3, PYHIN1, QDPR, QPRT, QRSL1, RAB11FIP4, RAB19, RAB32, RAB6A, RABEP1, RAC2, RAC3, RACGAP1, RAD23B, RAP2A, RASGRP1, RBM38, RBP1, RELA, RGL1, RGS10, RGS20, RGS8, RHAG, RHOF, RLIG1, RNASEH2C, RPL12, RPL13A, RPL23, RPL26, RPL36A, RPS3A, RPS6KA5, RRAS, RRP9, RSU1, RUNX1, RYR2, S100A10, S100B, S1PR3, S1PR4, SACK1D, SAMD9, SAR1A, SAT1, SCIN, SCN11A, SCN2A, SDHA, SEC24B, SECTM1, SEPTIN4, SEPTIN5, SEPTIN6, SEPTIN9, SERPINE1, SERTAD3, SERTM1, SETD7, SGK2, SH2B3, SHISA2, SHMT1, SHMT2, SIGIRR, SIGLEC6, SLAMF9, SLC12A2, SLC16A2, SLC1A3, SLC23A1, SLC25A1, SLC30A3, SLC35B1, SLC38A9, SLC39A5, SLC39A6, SLC9A6, SLCO4C1, SLIT2, SMG7, SMPD2, SNX10, SNX19, SORT1, SOS2, SOX4, SPAG4, SPAG8, SPARC, SPDL1, SPON2, SPSB1, SPTLC2, SREBF1, SRMS, SRP54, SRPX, SRSF1, SSH3, SST, SSTR2, SSTR4, ST6GALNAC2, ST8SIA4, STAG1, STK4, STK40, STRIP2, SUCLA2, SUMO1, TAC1, TACR3, TAF1D, TANC2, TBC1D2, TBC1D9, TBCEL, TCOF1, TDRKH, TEAD4, TEF, TEK, TELO2, TGFA, TIMM8B, TIMP1, TJP3, TLR2, TMEM109, TMEM127, TMEM154, TMEM18, TMEM184C, TMEM237, TMEM63A, TMEM71, TNFRSF11B, TNPO1, TOMM40, TOP2B, TOPBP1, TPBG, TRAF5, TRAPPC12, TRIM11, TRIM21, TSPAN1, TSPAN11, TTC1, TUBGCP3, TXNDC11, TXNRD1, TYROBP, UBE2D3, UBE2Q2, UBE2T, UGP2, USP18, USP34, USP54, UTP4, VASP, VCAM1, WDR12, WDR81, WDR86, WNK1, WNT10B, WRN, WSB1, WT1, WWC1, WWC3, XAF1, XBP1, XPR1, XRCC4, YPEL4, YWHAZ, ZBP1, ZBTB35, ZFAND6, ZFR2, ZIC2, ZKSCAN1, ZNF142, ZNF185, ZNF281, ZNF304, ZNF350, ZNF354A, ZNF593, ZNF780B, ZWILCH

Column: 1476-4598-12-70-S6.xlsx-c2_all_v3_1_symbols_7ARACNE_FAe-Unnamed_173
Genes (604): ABCA13, ABCA3, ABCA6, ABHD2, ABI1, ACAN, ACLY, ACSL3, ADAMTS16, ADCY1, AEN, AFF3, AK2, AKR1A1, AKR1C2, AKT1, ALDH1L2, ALDH5A1, ALDH6A1, ALDOB, AMBP, AMPD3, ANKRD40, ANP32A, ANP32B, AOX1, APOBEC3A, AQP1, ARHGAP15, ARHGEF7, ARL2, ARL4A, ARL4C, ASGR1, ASPM, ASXL2, ATF4, ATP13A3, ATP6V1C2, ATRNL1, ATXN1, AURKA, AUTS2, B3GNT5, B4GALT6, B9D1, BCAM, BCAS4, BCKDHB, BCL11A, BCL2, BMI1, BPIFB1, BRME1, BTG2, BTNL9, BUB1, BZW1, C18orf54, C1orf74, C6orf58, C7, CAB39, CADM1, CALU, CAMK4, CANT1, CARNMT1, CBS, CCL28, CCM2, CCR2, CCRL2, CD14, CD37, CD3G, CD44, CDC20, CDC45, CDC50A, CDCA8, CDHR5, CDR2L, CEACAM1, CEBPA, CEP350, CFAP263, CFD, CFDP1, CHEK2, CHST15, CIRSR, CKB, CLCC1, CLCN4, CLDN3, CLSTN2, CNOT9, COL12A1, COL4A5, COL5A1, COL6A2, CPE, CPQ, CRACR2B, CRHBP, CRISP2, CRY2, CRYBB1, CRYBG2, CSF1, CSN2, CSNK1E, CSNK2A1, CSRNP2, CSRP3, CSTB, CTBS, CTDSPL, CTPS1, CXCL12, CXCL16, CXCL3, CXCR6, CYSLTR2, DAB2, DDA1, DDB1, DDIT3, DDR1, DDR2, DDX11, DDX23, DDX52, DEF8, DGKE, DHFR, DIAPH3, DIP2A, DIPK2A, DLD, DLK1, DMAC2, DMKN, DNAJC1, DNAJC2, DNMT3B, DOCK2, DPEP1, DPY30, DUS2, DUSP1, DUSP6, DUSP8, DZIP3, EBF2, EBF3, ECH1, ECM2, EDEM1, EDN1, EGLN1, EGR2, EHBP1L1, EHD1, EIF1AX, EIF3I, EIF4E, EIF5B, ELF1, ELOVL5, EMB, EMX2, ENO1, ENOPH1, ENTPD1, EP300, EPHA4, ERBB2, ERP29, ESD, ETS2, ETV4, EVI5, EZR, F2R, F2RL3, FAM124A, FAM221A, FBLN2, FBXL20, FBXO24, FCAMR, FDFT1, FGFR3, FHL2, FIGNL1, FILIP1L, FKBP4, FLT1, FOLR3, FOS, FOXA1, FOXF1, FREM1, FRK, G6PD, GALC, GALNT1, GALR3, GART, GATD3, GBP2, GCH1, GCLM, GCN1, GDA, GDPD3, GINS1, GIPC1, GJB2, GLI3, GLS, GMCL1, GNA12, GNA13, GOSR1, GOT1, GPANK1, GPC3, GPSM3, GPT2, GRM7, GRPEL1, GSK3B, GUSB, H2AZ1, H2BC9, H3C12, HACD3, HADH, HAX1, HBA1, HBB, HCFC1R1, HEXIM1, HFE, HGH1, HGSNAT, HHATL, HK1, HLA-DQA1, HMMR, HMX3, HNRNPA1, HNRNPH3, HNRNPLL, HOOK1, HOXA10, HPCA, HSCB, HSD17B10, HSD17B4, HSPA4L, HTR1D, ID1, IFI30, IFNA8, IGF2BP3, IL6R, IL6ST, IMPA2, IRS1, ISG20, ITGAM, ITGAV, ITPR3, KAT6A, KDR, KIF15, KIFC1, KLF10, KLF13, KRT10, KRT18, LAMA1, LCK, LDOC1, LFNG, LGALS2, LGR5, LIMK1, LIMS2, LMF2, LOX, LRIG1, LY6E, LY86, MAD2L1, MAGEA3, MAGED1, MAGIX, MAN2A2, MAOA, MAP1B, MAP3K6, MAP6D1, MATR3, MBNL2, MCFD2, MCL1, MCM2, MCM4, MET, METTL27, MFGE8, MGAT4A, MINAR1, MIPEP, MMP9, MRPS23, MS4A7, MSANTD3, MSRB2, MT1E, MTHFD1L, MTHFD2, MTREX, MXD4, NAA16, NAB1, NANOS1, NAT2, NCALD, NCEH1, NDUFB7, NEB, NELL2, NEUROD1, NFKB1, NFKBIA, NGB, NMT1, NNT, NOAZFP, NOS2, NOXA1, NR3C1, NR4A1, NSF, NTN1, NUDT14, NUDT4, OBP2A, ODC1, OGT, OPRK1, OR2T3, OR4K5, OR5AS1, OSBPL2, OSBPL9, OTOP1, P2RX4, PABPN1, PAK3, PAPLN, PARP10, PARP14, PARPBP, PBX1, PCDH17, PCDHA3, PCMT1, PDE4B, PDGFD, PDLIM7, PDS5A, PDXK, PDZK1, PEBP1, PELI1, PER2, PGAP3, PGRMC1, PHACTR4, PHTF2, PICALM, PIERCE1, PIEZO2, PIGY, PIMREG, PISD, PJA1, PKD2, PLAAT4, PLCH1, PLD3, PLEK2, PLK2, PLPP2, PLSCR4, PLTP, PMM2, POLA2, POLE2, POMP, POPDC1, PPARG, PPM1B, PPP1CC, PPP2R2B, PPP2R3C, PPP6C, PRC1, PRCP, PRELID2, PRMT5, PRR5, PRRX1, PRTN3, PSD, PSMA1, PSMA2, PSMB7, PSMD14, PSMD5, PTGR1, PTPN2, PTS, PXDN, RAB6B, RAD23B, RAI14, RBL1, RBM12B, RCHY1, RECK, RFX5, RGN, RGS3, RIT1, RLN1, RMDN3, RMND5B, RNASE3, RNF34, RNF39, RPL14, RPL27, RPL38, RPL41, RPS4X, RRP15, RUNX3, RUVBL1, S100A4, SARAF, SATB2, SCCPDH, SCD, SCLY, SCN2B, SCRIB, SEC14L2, SEC61B, SECTM1, SERPINA1, SERPINB1, SERPINB5, SFXN1, SGSM1, SH3BGRL3, SHMT1, SIAH2, SKIC3, SKP2, SLAMF1, SLAMF8, SLC12A2, SLC12A4, SLC15A2, SLC25A12, SLC25A32, SLC30A4, SLC35A4, SLC39A7, SLC39A8, SLC4A4, SLC6A8, SLC7A1, SLC7A10, SMAD4, SMG9, SNAP23, SOBP, SOS1, SPAG9, SPARC, SPIRE1, SREK1IP1, SRI, SRP68, SRPX2, SRRM2, SSTR5, STARD10, STK17A, STK35, STK36, STOML2, SUPT5H, SYNM, SYP, TAF10, TAOK1, TAP1, TAX1BP3, TBXA2R, TCF12, TCF7L2, TDO2, TDRD9, TECTA, TEX30, TFPI, TFPI2, TGFBI, THG1L, THSD7A, TICAM1, TIMCC, TK1, TLE4, TLN1, TM9SF2, TMED2, TMEM109, TMEM151B, TMEM156, TMEM273, TMEM80, TMEM97, TMSB10, TNNC2, TOM1L1, TOMM5, TP53I13, TP53INP1, TPBG, TRAF2, TRH, TRIM29, TRIP13, TSPO, TSR1, TTC23L, TUBA1B, TUBB2B, TUBGCP2, TXNDC12, TXNIP, TXNRD1, TXNRD3, TYMS, UBE2I, UGT2B15, UQCRC1, UQCRQ, USP14, USP34, USP8, VAPB, VAV3, VCAN, VCL, VPS28, VPS29, VPS36, VPS45, VPS52, VWA3A, WDHD1, WT1, XRCC5, YAP1, YPEL4, ZBTB10, ZBTB35, ZBTB7A, ZDHHC4, ZDHHC9, ZFP64, ZFR, ZHX2, ZNF121, ZNF267, ZNF438, ZNF471, ZNF490, ZNF521, ZNF706, ZNF76, ZNF770

Column: 1476-4598-12-70-S6.xlsx-c2_all_v3_1_symbols_7ARACNE_FAe-Unnamed_174
Genes (617): ABCB1, ABCF1, ABHD10, ABHD2, ACAA1, ACAD11, ACADL, ACAT1, ACKR1, ACOT7, ACSM3, ACTRT2, ADAM10, ADCY3, ADGRL4, ADORA1, AEBP2, AHR, AKAP8, AKR7A2, AKT1, AKT2, AKTIP, ALDH3A2, ALOX12, ALS2, AMD1, ANAPC5, ANKRD10, ANKRD37, AP4B1, AP5S1, AQP2, AQP5, AQP6, ARF4, ARHGAP32, ARHGEF12, ARL4A, ARL4D, ARL8B, ASB9, ASGR1, ASPNAT, ATF2, ATF7IP2, ATIC, ATP1B1, ATP5IF1, ATP6V0B, ATXN1, BAG3, BAK1, BASP1, BAZ1A, BCL6, BCL7A, BCL9, BMP2, BMP2K, BPNT2, BRCC3, BSG, BUB1, C3, C6, CAAP1, CACNA1A, CAMK2A, CARD10, CARD11, CBX1, CCKAR, CCL1, CCN2, CCNA1, CCND1, CD1D, CD300A, CD40LG, CD59, CDC20, CDC25C, CDC42, CDK2, CDKN1A, CEBPG, CEP250, CEP70, CERS2, CHD9, CHEK2, CHST12, CILP, CLCN1, CLCN3, CLDN10, CLDN6, CLSPN, CLTB, CLU, CMC4, COPS8, COX4I1, COX7B2, CP, CPA1, CREB1, CREG2, CRIM1, CRTAP, CRYGD, CSNK1A1, CSNK2B, CST1, CTDSP1, CTIF, CTNND2, CTTN, CUL5, CXCL13, CXCL3, CXCR4, CYP21A2, DAP, DAPK1, DCAF11, DCAF7, DCLRE1C, DCXR, DDX27, DGKD, DGKG, DHODH, DIPK1B, DIS3L2, DKC1, DLG4, DLG5, DNAJB4, DOCK2, DOK5, DPH5, DPY19L4, DUSP12, DUSP2, DUSP26, DUSP4, DUSP6, E2F3, E2F8, ECI1, EDN2, EEF1A1, EEFSEC, EFNA1, EGR3, EIF3B, EIF3J, ELAC1, ELOC, ELOVL1, ELOVL6, ENDOD1, ENTPD7, EPB41L4B, EPHX1, EREG, ESRRG, ETFA, EXO5, F2RL1, FA2H, FAAP20, FADD, FAM162A, FAM216A, FAM221A, FAM86B1, FAN1, FAS, FBRSL1, FBXO45, FCGR2B, FCN1, FIGNL1, FLI1, FMO5, FOXN4, FRS3, FUT1, FUT4, FZD1, FZD10, G3BP1, GALC, GALNT4, GAREM1, GCG, GEMIN2, GFI1, GFM1, GGACT, GGT5, GID8, GIMAP8, GJB1, GJB5, GLCCI1, GLO1, GMDS, GMPS, GNA15, GPR149, GPR161, GPSM1, GRB14, GRID2, GSTM2, GSTM4, GTPBP2, GYG1, H1-10, H2AJ, H3C10, HACL2, HADHA, HBEGF, HDAC2, HDC, HDLBP, HELLS, HELZ2, HES1, HGF, HIPK2, HIVEP2, HK3, HLA-DPB1, HLA-DQA2, HMBS, HMX3, HOXA13, HPRT1, HSPA8, HSPBAP1, HTR1E, ICAM1, ID1, IFNA10, IFNGR2, IGFBP4, IKBKE, IL18BP, IL2RB, IL2RG, IL7R, INSL4, IQCE, IRF1, IRF6, IRF7, IRX3, ITGA2, ITGB1, ITGB5, ITGB7, ITSN1, IZUMO4, JAK2, KAT6A, KAT7, KCNH7, KCNK4, KCNV2, KCTD12, KCTD17, KHNYN, KIAA0319, KIF1B, KIF22, KIF2A, KLF4, KLF5, KLF6, KRT2, KRT6A, LAPTM5, LAS1L, LCN2, LFNG, LGR4, LHCGR, LIAS, LIMD1, LIN7A, LIPT1, LMO2, LOX, LPAR4, LPCAT4, LRP5, LRRC58, LTBP2, LYN, MAB21L2, MACROH2A1, MAN1C1, MAP4K2, MAST3, MAT2A, MAVS, ME1, MED14, MED30, MEGF8, MET, MGLL, MICAL2, MIF, MIPEP, MLH1, MLST8, MMP12, MMS22L, MNDA, MOK, MPP4, MRPL52, MRPS12, MRPS27, MSC, MSL1, MSN, MTMR6, MTRR, MTX3, MUC13, MVP, MXD3, MYF5, MYL3, MYL9, MYLK, MYLK2, MYRIP, NCMAP, NCOR2, NDE1, NDRG1, NDUFS2, NEMP1, NFATC4, NFIB, NHERF1, NHLRC2, NINJ2, NME1, NODAL, NONO, NPC1, NRCAM, NRN1, NRP1, NSDHL, NTSR1, NUCKS1, NUDCD1, NUDCD3, NUF2, NUP210, NXF3, OAS3, OBI1, OCLN, ODC1, OPRL1, OR10R2, OR1B1, OTULINL, P4HB, PAK1, PATZ1, PCSK5, PDLIM1, PDLIM7, PDXDC1, PF4V1, PFKFB3, PFKFB4, PIGC, PIGQ, PIK3CG, PIK3R1, PIR, PKHD1L1, PKM, PLA1A, PLAU, PLCH1, PLCL1, PLEC, PLK1, PLK2, PLK3, PLK4, PLOD2, PLPP1, PLPP3, PNRC1, POLE, POLE2, POLH, POLQ, PPP1R14B, PPP1R27, PPP1R7, PPP2CA, PPP2R1A, PPP2R1B, PPP6C, PRADC1, PRDX3, PRELID3B, PRKACB, PRLHR, PRPS2, PRR13, PSAP, PSG11, PSMB5, PSMB8, PSME1, PSME4, PTGIS, PTP4A3, PTPN2, PTPN6, PWP1, PXDN, QSER1, RAB11FIP3, RAB22A, RAB27B, RAB3GAP1, RAF1, RAP2C, RBBP7, RBM10, RBM25, RBMS1, RBP5, RCC2, REST, RHBDL1, RHOB, RHOG, RING1, RIPOR2, RNF6, ROBO1, RPL10, RPL23, RPL30, RPL35A, RPLP0, RPP25L, RPS16, RPS24, RPS4Y1, RPS5, RTP4, RUMY2, S100A13, S100A8, SAMD4A, SAMSN1, SASH1, SCAMP4, SCN4A, SCNN1A, SCO2, SEC61A1, SEC61A2, SEMA3F, SERBP1, SERPINF1, SERPINF2, SERPING1, SGSH, SHMT1, SHOC1, SLC10A1, SLC12A2, SLC12A6, SLC13A1, SLC15A3, SLC15A4, SLC22A5, SLC25A29, SLC25A46, SLC26A9, SLC28A1, SLC30A10, SLC36A1, SLC38A7, SLC4A11, SLC68A1, SLC6A14, SMIM14, SMIM8, SMPDL3B, SMS, SMYD2, SNTB1, SOS2, SP110, SP4, SRCAP, SRGN, SRP54, SRP72, SSTR2, ST18, STAT5A, STAT5B, STMN2, STOM, SUFU, SUV39H1, SYNE3, SYTL1, TAF1, TAGLN, TAP2, TBC1D24, TBXAS1, TCF7L2, TDO2, TEAD3, TEAD4, TEK, TENT5A, TFDP2, TFG, TFPI2, TGFBR1, TGFBR2, THAP4, THBS4, THY1, TIGAR, TIMELESS, TIMM10, TLCD2, TLE1, TMC6, TMEM150A, TMEM158, TMEM50B, TMTC4, TNFAIP3, TP63, TPI1, TPMT, TPSB2, TRAF4, TRH, TRHR, TRIB2, TRIM14, TRIM33, TRIM58, TRIM9, TRIP13, TSPAN12, TSR1, TTPAL, TUBA4A, TUBB3, TUT7, TXNDC15, TXNL1, TYMS, UBALD1, UBB, UBE2B, UBE2D3, UBE3B, UBL3, UCHL1, UFD1, UGT2B17, UQCRC2, USP25, UTP25, UTRN, VBP1, VNN1, VWF, WDR18, WNT7B, WT1, XBP1, XPO1, XRCC5, XRN2, ZBTB10, ZC3H14, ZFAND5, ZNF106, ZNF22, ZNF398, ZNF511, ZNF770, ZNF93, ZPR1

Column: 1476-4598-12-70-S6.xlsx-c2_all_v3_1_symbols_7ARACNE_FAe-Unnamed_175
Genes (610): ABCB4, ABLIM1, ACAD8, ACOT2, ACTC1, ACTN2, ADAM17, ADCY1, ADGRL1, ADM, AHCYL1, AHR, AK1, AKR1A1, AKR1C1, AKT2, ALDH3B1, ALS2, AMOT, AMZ1, ANKRD10, ANKRD37, ANKRD6, ANXA4, AOX1, AP1S2, AQP3, AQR, ARFIP2, ARHGAP6, ARHGEF10, ARHGEF16, ARHGEF40, ARHGEF6, ARL3, ARMCX6, ARSA, ASAP1, ATF4, ATF7IP, ATP2A2, ATP5F1B, ATP5PF, ATP6V0B, AURKA, B3GAT3, BAG1, BAG3, BCKDHA, BCL11A, BIRC2, BLOC1S1, BMAL2, BRD4, BRD8, BRS3, BST2, BUB1, C3AR1, C4B, C5, C6, C9orf78, CA5B, CAB39, CACNA2D2, CADM4, CALCB, CAPN9, CARD10, CBS, CCDC9B, CCNC, CCND1, CCNE2, CCNO, CD163, CD22, CD244, CD55, CD93, CDC5L, CDCA7, CDH11, CDH3, CDK13, CDK2, CDK5R2, CELF2, CEP162, CEP83, CEP85, CETP, CFAP210, CFAP276, CFB, CFHR2, CHST14, CHST15, CIDEA, CISH, CKB, CKS1B, CLN6, CLTA, CNOT4, CNR1, COIL, CORIN, CRABP2, CRIP1, CRIP2, CRISP1, CRYAA, CSNK1G3, CTDSPL, CTRC, CTSC, CUL1, CXCL8, CYBRD1, CYP3A5, CYRIA, DARS2, DBF4, DCPS, DCTD, DDX21, DGAT1, DHFR, DNTTIP2, DOCK10, DOK4, DRC11, DTL, DUSP1, DUSP5, DUSP9, DYNLL2, E2F6, EBNA1BP2, ECE1, EDN3, EEF2, EEF2KMT, EFEMP2, EFHC1, EGFLAM, EGFR, EGR3, EIF1AY, EIF2AK3, EIF2S2, EIF4A3, EIF4EBP2, ELAC2, ELL2, ELL3, ELOC, EMCN, EMILIN3, ENO2, ESRRG, EVA1A, EXOSC2, EXTL2, F2, F2RL1, FAAP24, FAM149B1, FANCL, FBXL5, FBXO28, FBXO42, FCGBP, FGFR1, FLRT2, FMO2, FOLR1, FOSB, FOSL1, FOXM1, FOXRED1, FPGT, FSCN1, FUT3, FYN, FZD5, FZR1, G0S2, G6PC3, GADD45GIP1, GALNT3, GALT, GAN, GAS2L3, GAS7, GATAD2A, GCLM, GDF3, GDF7, GLT8D1, GLYATL1, GOPC, GPR108, GPR183, GPR20, GRIA3, GRK2, GRK6, GSN, GSTA4, GSTT1, GTF2IRD1, H2BC21, H3C2, HAO1, HEG1, HILPDA, HK3, HLA-DRB1, HMG20A, HMGA2, HMMR, HMOX2, HNRNPA2B1, HNRNPUL1, HOXB7, HOXC10, HOXD1, HS6ST1, HSPA4, HSPB1, HSPG2, HTR1F, HUS1, IFI27, IFI30, IFI35, IFITM3, IFNA14, IFNAR2, IFT122, IL10RB, IL13RA1, IL15RA, IL18, IL1R2, IL1RAPL1, IL4R, IL6R, INAFM1, IQCE, IQGAP2, ISG20, ITGA11, ITGA8, ITGB3BP, ITGB7, ITPRID2, IVD, JAM3, KBTBD2, KBTBD6, KCNK9, KDELR2, KIF18A, KIF5B, KL, KLK3, KLK6, KRT15, KRT18, KRT72, KSR1, LAGE3, LAMA1, LAPTM5, LCN2, LDHB, LDLR, LGALS1, LIF, LIFR, LILRB4, LIMK2, LOXL2, LRRC2, LRRC32, LSM2, LTB4R, LUC7L3, MAD1L1, MADD, MAF, MAGEB1, MAPDA, MAPK9, MEIS1, METTL21A, MGST3, MICU1, MIDEAS, MLLT3, MMD, MMP10, MMP14, MMP9, MOSPD3, MPRIP, MRC1, MRPS31, MSANTD4, MSMO1, MSR1, MST1, MTHFS, MTM1, MTRF1L, MTSS1, MTX2, MVB12A, MYBBP1A, MYCL, MYF5, MYH11, MYO1C, MYOM2, N4BP2L2, NACAD, NACC2, NANS, NCAPG2, NCBP2, NCK1, NCK2, NDST4, NDUFAF4, NEK2, NES, NEUROD1, NFIA, NKG7, NKTR, NLRC4, NME5, NMT2, NOAZFP, NOP16, NOP2, NPFF, NPIPB3, NPTN, NR1D2, NR2F2, NR4A1, NR4A3, NSUN2, NTAN1, NTRK2, NTRK3, NUP133, NUP37, NUP50, NUP93, NXT1, NYNRIN, OGDH, OPRM1, OR1J1, OR2A4, OR2T29, OR4F15, OR7C2, OSBPL8, OTUD1, OTUD4, OTX2, OVOL1, P3H2, P4HTM, PABPC1, PAK2, PBK, PBXIP1, PCCA, PCDHA7, PCDHB10, PCMT1, PCNA, PCNX4, PCOLCE2, PDE11A, PDK1, PDK4, PDLIM2, PDLIM4, PEBP1, PEX1, PEX16, PEX26, PFKM, PGK1, PHF19, PHGDH, PLCB1, PLEKHB2, PLP2, PLSCR4, PMAIP1, PMP22, PNLIPRP2, PNP, POLE2, PPP1CA, PPP1R10, PPP2CB, PPP2R2B, PPP4R3B, PREB, PRELP, PRKAB2, PRKCD, PRKCZ, PRKRIP1, PRMT1, PRPH2, PRPS1, PRSS33, PRXL2B, PSG5, PSMA1, PSMB8, PSMB9, PSMC1, PSMD11, PSMG3, PSMG4, PTGER2, PTGES, PTPN13, PTPN6, PXDN, PYROXD1, QPCTL, RAB11FIP1, RAB3D, RAB9A, RAC2, RAMP3, RAP2A, RBBP8, RBM10, RCOR2, RDH11, REEP3, RELB, RFT1, RFX5, RHBDD3, RHOF, RING1, ROBO4, RPL11, RPL27A, RPL28, RPL30, RPL35, RPS5, RRM2, RUNX2, S100A11, S100A13, S100A14, S100A4, S100A7, SALL4, SARDH, SCAMP2, SCD5, SCEL, SCN5A, SDCBP, SDHA, SDSL, SEC23B, SEMA3F, SEMA3G, SERPINB1, SERPINE2, SERPING1, SET, SETBP1, SFT2D3, SIRT3, SLAMF8, SLC14A1, SLC19A2, SLC22A4, SLC24A2, SLC26A3, SLC2A2, SLC30A10, SLC35H1, SLC38A1, SLC38A10, SLC7A7, SLCO2A1, SLCO3A1, SMAD7, SMC2, SMPDL3A, SMPDL3B, SNRPN, SOCS6, SPANXA1, SPHK1, SPON2, SRC, SREK1, SRGAP1, SRM, SRPRA, ST3GAL2, ST6GALNAC4, STAT5A, STIL, STK3, STK39, STUB1, SYNDIG1, SYNPO, TANGO6, TAP2, TBCB, TBXA2R, TCP11L1, TERT, TFAP2A, TFPI, TGOLN2, THAP11, THBS3, THOC1, TIGD1, TIMM13, TLR1, TMC3, TMED7, TMEM106C, TMEM127, TMEM129, TMEM183A, TMEM255A, TMEM41B, TMEM64, TMSB4X, TNFRSF11B, TOE1, TOX, TP53, TPI1, TPM2, TPM4, TPRG1L, TREH, TRHR, TRIB3, TRIM59, TRIM69, TRIM8, TSPYL4, TTC14, U2SURP, UBA52, UBE2B, UBE2D3, UBE2NL, UBXN2A, UBXN4, UCKL1, UQCRFS1, VASP, VCAM1, VDAC1, VPS13C, WDR12, WDR76, WFDC2, WNT10B, WNT9A, WWP1, XIRP1, XPO5, YEATS4, ZDHHC17, ZFAND6, ZFP36L1, ZHX2, ZNF185, ZNF248, ZNF521, ZNF624, ZNF671, ZNF692, ZNF785, ZNF827, ZNF844, ZNRD2, ZSCAN25

Column: 1476-4598-12-70-S6.xlsx-c2_all_v3_1_symbols_7ARACNE_FAe-Unnamed_176
Genes (602): AAMP, ABCB1, ABCC4, ABCF2, ABCG5, ACE2, ACSL3, ACTL6A, ACTR3B, ACYP1, ADAMTS15, ADM, AFAP1, AGR2, AHI1, AHNAK, AHNAK2, AIF1, AKAP7, AKT3, ALDH1A1, ALDH5A1, ALX1, ANKRD18A, ANTXR2, APEH, APEX1, APH1A, APOA1, APOE, APTX, AQP4, AQP5, ARHGAP18, ARHGAP19, ARHGEF15, ARK2N, ARL4A, ARSB, ASAH1, ASAP1, ASNS, ATP5ME, ATP5MF, ATP6V0D1, ATP6V1B2, ATP8B1, BAG6, BAIAP2, BARX2, BGN, BMPR1A, BPTF, BRAF, BRCA1, BRD7, BTG1, C18orf32, C1R, C1orf35, C21orf58, C2CD5, C5, C5AR1, CA5A, CACYBP, CAMK2B, CASP3, CBFB, CBX4, CCDC149, CCDC47, CCK, CCL2, CCL21, CCM2L, CCN1, CCNB1, CCNB1IP1, CCT6B, CD19, CD274, CD34, CD55, CD82, CD96, CDH17, CDIPT, CDK10, CDS2, CELF2, CENPC, CENPQ, CERT1, CFH, CFL2, CGNL1, CHEK2, CHFR, CLIC1, CLIC4, CLTB, CMAS, CNIH1, CNOT2, COA5, COBL, COL18A1, CORO1A, CP, CPT1A, CPVL, CRCP, CRYBA4, CUL4A, CUX1, CYB561, CYP2E1, CYP3A4, CYP4F3, CYP4F8, CYP8B1, CYS1, DAG1, DAPP1, DCAF13, DCTN4, DDIT3, DDX3X, DDX42, DEDD2, DEPTOR, DHCR7, DHRS3, DHRS7, DLG1, DNAJB13, DNAJB4, DNAJC10, DNAJC15, DNPEP, DNTTIP1, DOCK1, DOK3, DRAM1, DTYMK, DUOX1, DUSP22, DUSP9, DYNLT1, EDN1, EDNRA, EFNA1, EGFR, EIF3H, ELOA, ELOB, EMP1, ENC1, ENG, EPHB2, EPHX1, EPM2AIP1, EPN2, EPPK1, ESF1, ESPL1, ESRRB, EXOSC4, F2R, F2RL1, F2RL2, FAM107A, FAM234B, FASLG, FBXL5, FBXO11, FBXO32, FES, FGFR1OP2, FHL2, FKBP15, FKTN, FLYWCH1, FNBP1, FOXB1, FOXC2, FOXP4, FRK, FUT2, GABRG3, GALNT7, GAST, GATA3, GCAT, GCNT1, GCNT3, GEM, GIMAP4, GINS4, GLYAT, GMNN, GNL2, GNS, GPR143, GPX3, GRB10, GRK5, GRPEL2, GSDME, GSN, GSTA4, GSTO1, GTF2A1L, GTF2H1, GTPBP8, GULP1, H4C1, H6PD, HASPIN, HAVCR2, HCAR3, HDAC5, HIGD2A, HLA-DQA1, HLA-DRB3, HMGA2, HMGB2, HMGCS1, HMOX2, HNF4A, HNMT, HNRNPA1, HNRNPH3, HOXB7, HOXB9, HPCAL1, HSPA2, HSPA5, HSPB7, HTR2A, HTRA1, IBSP, IER3, IFIH1, IFNA16, IGF2BP2, IGF2BP3, IGFBP4, IGSF3, IL12RB1, IL13RA1, IL2RB, IMPDH1, INAVA, INHBA, INO80B, IRAG1, IRF7, IRX4, KANK1, KANK2, KCNG1, KCNJ4, KCNK1, KCNK2, KCNK6, KCNS1, KCTD2, KDELR3, KIAA0930, KIF23, KLF11, KLHL21, KMT5A, KRIT1, KRT7, KSR1, LAMC2, LARS2, LBR, LDHB, LGALS9, LGALSL, LILRB1, LIPA, LITAF, LNPEP, LOX, LRP6, LRRC32, LRRCC1, LUC7L3, LYAR, MAD2L1, MAK16, MAP2K1, MAP3K7, MAP4K1, MAP7D1, MAPK3, MARCKSL1, MARVELD2, MET, METTL24, MFHAS1, MGAT2, MKRN1, MN1, MND1, MNMIP1, MPC1, MTARC1, MTDH, MTMR14, MTR, MTUS2, MYB, MYCN, MYF6, MYL9, MYLK3, MYO6, N4BP2L2, NAA38, NAV2, NBN, NDC1, NDUFAB1, NDUFB4, NELFE, NETO2, NEXN, NFATC2IP, NFKBIZ, NGF, NINJ2, NKAIN3, NKD2, NLRX1, NONO, NOP2, NOTCH2, NOXO1, NPEPPS, NPTX1, NR0B1, NR1H3, NR2E3, NRP1, NSD3, NTAN1, NUP50, NUP58, NUP88, NUSAP1, OASL, OAZ1, ODR4, OLFM1, OR10G7, OR2L13, OR6V1, OSBPL6, OTUB2, OXA1L, OXT, P2RY13, PACC1, PARD6B, PARM1, PBX1, PCBP2, PDCD6, PDCD6IP, PDE6B, PDPK1, PDZK1, PEDS1, PEG10, PER2, PERP, PES1, PFN2, PGF, PGM1, PGM2L1, PHF8, PHKA1, PHOSPHO1, PIGU, PIK3CA, PIP, PIP4P1, PIP5K1C, PLA2G2A, PLAAT1, PLOD2, PLPP1, PMVK, POLE, POLG, POLR2J, POP5, PPARD, PPFIA3, PPHLN1, PPP4R4, PRG4, PRKCD, PRKCQ, PRMT2, PROS1, PRPF19, PSMB10, PSMB5, PSMC3IP, PTEN, PTHLH, PTK2B, PTP4A2, PTPRO, PTPRR, PUF60, QDPR, RAB26, RAB3IP, RAB4A, RANBP6, RARB, RARRES1, RASGRP1, RBFOX2, RBM10, REEP5, RFC4, RIF1, RIN2, RINL, RMDN1, RNF114, RNF128, RNF145, RNF169, RNF7, RO60, ROBO1, RPL14, RPL28, RPL36A, RPS6, RRP7A, RSRC2, RUNX3, RXRA, S100A2, S100A4, S100A8, SATB2, SBNO2, SCD, SCLY, SCML1, SCN2B, SCN7A, SCN8A, SCO2, SELENOP, SEMA3E, SEPSECS, SEPTIN10, SERPINA3, SERPINE1, SET, SFXN3, SGMS1, SGSM2, SHCBP1, SIAH3, SIGIRR, SIMC1, SKA3, SLC15A1, SLC16A14, SLC19A1, SLC25A15, SLC25A16, SLC25A5, SLC27A1, SLC30A1, SLC35F2, SLC38A1, SLC39A10, SLC5A6, SLC7A5, SLIT2, SMAD1, SMG7, SMURF2, SNRPC, SNTN, SOCS2, SOX21, SOX4, SPACA9, SPATA20, SPATA33, SPESP1, SPIDR, SPOCK1, SRM, SRPRA, SRRM1, SSR1, STK17B, SUCLA2, SUFU, SUMO1, SUOX, SWAP70, TACC3, TAF5L, TAPBP, TARBP1, TARDBP, TBK1, TC2N, TCEA1, TCEAL2, TCERG1, TCF3, TEAD4, TEDC1, TENT5A, TERF2, TFAP2B, TFE3, TFF3, TGFB2, TIAM1, TICAM1, TIMM17A, TLE1, TLE5, TMEM259, TMEM260, TMEM40, TMPO, TOMM22, TOP1, TOX, TPD52L1, TPM1, TPM3, TPP1, TPRG1, TPRKB, TRAF1, TRIM11, TRIO, TRPC3, TRPC4AP, TRPV6, TSPAN18, TSPAN33, TSPAN9, TXN2, TXNIP, TXNRD1, UBASH3B, UBE2E3, UBE2QL1, UBE3A, UBQLN1, UBR2, UHMK1, UQCRC2, USO1, USP5, VAMP1, VASP, VEGFB, VIPR1, VPS4B, WASF1, WEE1, WFDC8, WFS1, WIZ, XPO1, YWHAH, ZBTB16, ZC2HC1A, ZC3HAV1, ZEB2, ZFR, ZMIZ1, ZMYND8, ZNF207, ZNF264, ZNF467, ZNF471
